Gene lists read by software from the paper's tables and supplementary files (Rummagene). Names were converted to human gene symbols, whatever the organism studied; row order is not kept.

Genes (5): NGF, GDNF, BDNF, PMP22, GAPDH
Column: 41368_2025_398_MOESM1_ESM.docx-1-gene

Paper: PMC12485191
